Paper: PMC5733474
Source: Rummagene, which extracts columns of genes from supplementary tables. Genes are given as human symbols even where the study used another organism, and not in the table's order.

Column: fpsyt-08-00271.nxml--Gene_symbol
Caption: 8 TPM, week 8 placebo, week 12 TPM, and week 12 placebo groups, respectively (**3**)  A list of significantly modulated genes detected in both primary analysis and secondary analysis (n = 92).aFC ± SDbWeek 8 topiramate (TPM) (n = 55)*ACO2AGPAT3AKAP11ANKRD10BCRCD164*CDK9CLK4*CTSADENND1ADGCR14DIAPH1*EMILIN2FGFR1OP2*FLNAGAAGAK*GANABGRNHSPBAP1JUNDLRRC41*MALAT1*MED12MED25MED26*METTL9NAGKNFE2L1PARVBPIK3C2APIM1PLCG1*PMLPOLDIP2POLR2EPPME1PRPF19PTENRAB35*RNH1RSF1*SASH1SBF1SCAND1SMARCD2SUV39H1TNRC6AdTPP1TRAPPC9UBR5USP16dVISAZNF12ZNF207Week 8 placebo (n = 11)DNLZEIF4BdMAP4NACAdNUP93PEX16PSAPPSME3SMARCA2SMARCC1XPO5Week 12 TPM (n = 11)ATP8B1ERAP1HNRNPA3IL15RAPOLA2RBMS1dSASH1SIGLEC10SIL1TCEB3WDR68dWeek 12 placebo (n = 15)BCL2L1DYNC1H1FBXL11dHPS1HYAL2IDH3AIMP3ITM2Ad*LILRA5NDUFS8PCGF5PDCD4RNF123*TOB1TSPAN5
Genes (70): AGPAT3 AKAP11 ANKRD10 ATP8B1 BCL2L1 BCR CD164 CLK4 DENND1A DIAPH1 DNLZ DYNC1H1 ELOA ERAP1 ESS2 FGFR1OP2 GAA GAK GRN HNRNPA3 HPS1 HSPBAP1 HYAL2 IDH3A IL15RA IMP3 JUND LRRC41 MAP4 MAVS MED25 MED26 NAGK NDUFS8 NFE2L1 NUP93 PARVB PCGF5 PDCD4 PEX16 PIK3C2A PIM1 PLCG1 POLA2 POLDIP2 POLR2E PPME1 PRPF19 PSAP PSME3 PTEN RAB35 RNF123 RSF1 SASH1 SBF1 SCAND1 SIGLEC10 SIL1 SMARCA2 SMARCC1 SMARCD2 SUV39H1 TPP1 TRAPPC9 TSPAN5 UBR5 XPO5 ZNF12 ZNF207

Column: Data_Sheet_1.XLS-Table_S6-Unnamed_1
Caption: Click here for additional data file
Genes (34): AMFR ANAPC4 ARPC3 CANX CTSB DNAJC14 DNAJC15 DNAJC17 FPR1 GNAI2 GNG2 GSTM1 GSTM2 GYS1 HLA-DPA1 HSP90B1 INPP5B MAFK MAPK14 NFKBIE NQO2 PIK3C2B PPP2R5D PSMB2 PSMD1 PTEN RRAS SCARB1 STUB1 TAPBP TNF TP53 USP38 USP6
